Paper: PMC6764481
Gene lists read by software from the paper's tables and supplementary files (Rummagene). Names were converted to human gene symbols, whatever the organism studied; row order is not kept.

Column: fgene-10-00855.nxml--Gene
Caption: that are involved in cancer. Their respective p-values and fold changes are shown in **Table 3**  Genes belonging to the “pathways in cancer” category identified as differentially expressed between normal and intestinal metaplasia groups at a significance level of 5% (after FDR correction)f by our methodpPLD1MITFMAXNOS2CDKN2BVEGFBITGA6RXRAPIAS3ITGA2FZD8FOXO1EGLN1TGFBR2WNT3CKS1BAXIN2CCND1ITGAVCEBPAJUNWNT11LAMB2
Genes (23): AXIN2 CCND1 CDKN2B CEBPA CKS1B EGLN1 FOXO1 FZD8 ITGA2 ITGA6 ITGAV JUN LAMB2 MAX MITF NOS2 PIAS3 PLD1 RXRA TGFBR2 VEGFB WNT11 WNT3
